Paper: PMC11876501
Gene lists read by software from the paper's tables and supplementary files (Rummagene). Names were converted to human gene symbols, whatever the organism studied; row order is not kept.

Column: 262_2025_3972_MOESM6_ESM.csv--ligand
Genes (56): ADGRE5, ALCAM, ANXA1, APP, BAG6, CCL2, CCL3, CCL5, CD22, CD40LG, CD6, CD69, CD86, CD99, CLEC2B, CLEC2D, COL9A3, CXCL10, CXCL16, CXCL9, ENTPD1, FLT3LG, HLA-A, HLA-B, HLA-C, HLA-DMA, HLA-DMB, HLA-DOA, HLA-DOB, HLA-DPA1, HLA-DPB1, HLA-DQA1, HLA-DQA2, HLA-DQB1, HLA-DRA, HLA-DRB1, HLA-DRB5, HLA-E, HLA-F, ICAM1, ICAM2, IL16, ITGB2, LCK, LGALS9, MIF, MPZL1, NECTIN2, PECAM1, PTPRC, SELPLG, SEMA4A, SEMA4D, TIGIT, TNFSF13, TNFSF13B

Column: 262_2025_3972_MOESM6_ESM.csv--receptor
Genes (44): ADORA2A, ALCAM, CCR1, CCR2, CD22, CD28, CD4, CD40, CD44, CD55, CD6, CD72, CD74, CD8A, CD8B, CD99, CXCR3, CXCR6, FLT3, FPR1, FPR2, HAVCR2, ICAM1, ICAM2, ITGAL, KLRB1, KLRC1, LILRB1, MPZL1, MRC1, NCR3, NECTIN2, PECAM1, PILRA, PLXNB2, PTPRC, SDC1, SELL, SPN, TIGIT, TNFRSF13B, TNFRSF13C, TNFRSF17, VCAM1

Column: 262_2025_3972_MOESM6_ESM.csv--pathway_name
Genes (23): ADGRE5, ALCAM, ANXA1, APP, CD22, CD40, CD6, CD86, CD99, CRYGC, ENTPD1, FLT3, IL16, ITGB2, LCK, MIF, MPZ, PECAM1, PTPRC, SELPLG, SEMA3F, TIGIT, TNFSF13B

Column: 262_2025_3972_MOESM9_ESM.txt--gene_short_name
Genes (826): ABCD3, ACADM, ACAP3, ACOT7, ACP6, ADAMTSL4, ADAR, ADPRS, AGL, AGMAT, AGO1, AGO3, AGO4, AGRN, AGTRAP, AHCYL1, AHDC1, AIRIM, AK2, AK4, AKIRIN1, AKR1A1, AKR7A2, ALDH4A1, ALG14, ALG6, ALPL, AMPD2, AMY2B, ANKRD13C, ANKRD34A, ANKRD35, ANP32E, AP4B1, APH1A, ARHGEF10L, ARHGEF19, ARID1A, ARMH1, ARNT, ARTN, ASAP3, ATAD3A, ATAD3B, ATAD3C, ATG4C, ATP13A2, ATP1A1, ATP5IF1, ATP5PB, ATP6V0B, ATP8B2, ATPAF1, ATXN7L2, AUNIP, AURKAIP1, AZIN2, B3GALT6, B4GALT2, BCAR3, BCAS2, BCL10, BCL2L15, BCL9, BEND5, BEST4, BNIPL, BOLA1, BSDC1, BTBD19, BTBD8, BTF3L4, C1QA, C1QB, C1QC, C1orf122, C1orf159, C1orf162, C1orf174, C1orf216, C1orf50, C1orf52, C1orf54, C1orf56, C2CD4D, CACHD1, CALML6, CAMK2N1, CAMTA1, CAP1, CAPZA1, CAPZB, CASP9, CASZ1, CC2D1B, CCDC163, CCDC17, CCDC18, CCDC24, CCDC28B, CCDC30, CCNL2, CD2, CD52, CD53, CD58, CDC14A, CDC20, CDC42, CDC42SE1, CDC7, CDCA8, CDK11A, CDK11B, CDKN2C, CELSR2, CENPS, CEP104, CEP85, CEPT1, CERS2, CFAP57, CHD1L, CHI3L2, CHTOP, CIMAP3, CITED4, CKS1B, CLCC1, CLCN6, CLIC4, CLSPN, CLSTN1, CMPK1, CNKSR1, CNR2, COA7, COL9A2, CORT, CPLANE2, CPT2, CPTP, CREB3L4, CROCC, CRTC2, CRYBG2, CRYZ, CSDE1, CSF1, CTBS, CTH, CTNNBIP1, CTPS1, CTSK, CTSS, CTTNBP2NL, CYB561D1, CYB5R5, CZIB, DBT, DCLRE1B, DDAH1, DDI2, DDOST, DDX20, DENND2D, DENND4B, DEPDC1, DFFA, DFFB, DHCR24, DHDDS, DHRS3, DIPK1A, DISP3, DLGAP3, DMAP1, DMRTA2, DNAI3, DNAI4, DNAJB4, DNAJC11, DNAJC16, DNAJC6, DNAJC8, DNTTIP2, DOCK7, DPH2, DPH5, DPYD, DR1, DRAM2, DVL1, E2F2, EBNA1BP2, ECE1, ECHDC2, ECM1, EEIG2, EFCAB14, EFCAB7, EFHD2, EIF2B3, EIF3I, EIF4G3, ELAPOR1, ELOA, ELOVL1, EMC1, ENO1, ENSA, EPB41, EPHA10, EPHB2, EPS15, ERI3, ERICH3, ERMAP, EVA1B, EVI5, EXO5, EXOSC10, EXTL2, EYA3, FAAH, FAAP20, FABP3, FAF1, FAM167B, FAM229A, FAM76A, FBXO2, FBXO42, FBXO44, FBXO6, FGGY, FGR, FHL3, FLAD1, FMO5, FNBP1L, FNDC10, FOXD2, FOXJ3, FPGT, FRRS1, FUBP1, FUCA1, GABPB2, GADD45A, GALE, GATAD2B, GBP1, GBP2, GBP3, GBP4, GBP5, GCLM, GDAP2, GFI1, GLMN, GMEB1, GNAI3, GNB1, GNG5, GNL2, GOLPH3L, GPATCH3, GPBP1L1, GPHRA, GPHRB, GPN2, GPR157, GPSM2, GPX7, GSTM1, GSTM2, GSTM3, GSTM4, GSTM5, GTF2B, H2AC18, H2AC19, H2AC20, H2AC21, H2BC18, H2BC21, H3C13, H4C15, H6PD, HAX1, HDAC1, HECTD3, HENMT1, HIPK1, HIVEP3, HMGCL, HMGN2, HNRNPR, HOOK1, HP1BP3, HPDL, HS2ST1, HSPG2, HYI, ICMT, ID3, IFFO2, IFI44, IFI44L, IFI6, IFNLR1, IFT25, IGSF3, IL6R, ILF2, INKA2, INPP5B, INTS11, INTS3, IPO13, IQCC, ISG15, ITGA10, ITGB3BP, JAK1, JTB, JUN, KAZN, KCNA3, KCNAB2, KCNC4, KCND3, KCNN3, KCNQ4, KDF1, KDM1A, KDM4A, KHDRBS1, KIAA0319L, KIAA2013, KIF1B, KIF2C, KLHL17, KLHL21, KLHL27, KPNA6, KTI12, KYAT3, L1TD1, LAMTOR5, LAPTM5, LCK, LDLRAD2, LDLRAP1, LEPR, LEPROT, LIX1L, LMO4, LRIF1, LRIG2, LRP8, LRRC40, LRRC41, LRRC42, LRRC47, LRRC8B, LRRC8C, LRRC8D, LRRIQ3, LSM10, LTAP1, LURAP1, LUZP1, LYPLA2, LYSMD1, LZIC, MAB21L3, MACF1, MACO1, MAD2L2, MAGI3, MAGOH, MAN1A2, MANEAL, MAP3K6, MAP7D1, MARCKSL1, MAST2, MCL1, MCOLN2, MCOLN3, MEAF6, MECR, MED18, MED8, MFN2, MFSD2A, MIB2, MICOS10, MIER1, MIGA1, MIIP, MINDY1, MKNK1, MLLT11, MMACHC, MMEL1, MMP23B, MNMIP1, MOB3C, MORN1, MOV10, MRPL20, MRPL37, MRPL9, MRPS15, MRPS21, MRTO4, MTF1, MTF2, MTFR1L, MTHFR, MTOR, MUL1, MUTYH, MYCBP, MYSM1, NADK, NASP, NBL1, NBPF1, NBPF10, NBPF11, NBPF12, NBPF14, NBPF15, NBPF19, NBPF20, NBPF26, NBPF3, NBPF9, NCDN, NDC1, NDUFS5, NECAP2, NEXN, NFIA, NFYC, NIPAL3, NMNAT1, NOC2L, NOL9, NOTCH2, NOTCH2NLA, NOTCH2NLC, NPHP4, NPPA, NRAS, NRDC, NSUN4, NTNG1, NUDC, NUDT17, NUP210L, OAZ3, ODF2L, OMA1, OPRD1, ORC1, OSBPL9, OSCP1, OTUD3, OTUD7B, OVGP1, OXCT2, P3H1, PABPC4, PADI2, PADI4, PAFAH2, PANK4, PAQR7, PARK7, PARS2, PATJ, PBXIP1, PDE4B, PDE4DIP, PDIK1L, PEF1, PER3, PEX10, PEX11B, PEX14, PGD, PGM1, PHACTR4, PHC2, PHF13, PHGDH, PHTF1, PI4KB, PIAS3, PIGK, PIGV, PIK3CD, PIK3R3, PINK1, PIP5K1A, PITHD1, PKN2, PLA2G2C, PLA2G2D, PLA2G5, PLCH2, PLEKHM2, PLEKHN1, PLEKHO1, PLK3, PLOD1, PLPP3, PMVK, PNRC2, POGZ, POLR3C, POLR3GL, POMGNT1, POU3F1, PPCS, PPIAL4G, PPIE, PPIH, PPM1J, PPP1R8, PPT1, PRDM2, PRDX1, PRKAB2, PRKACB, PRKCZ, PRMT6, PRPF3, PRPF38A, PRPF38B, PRUNE1, PRXL2B, PSMA5, PSMB2, PSMB4, PSMD4, PSRC1, PTAFR, PTBP2, PTCH2, PTP4A2, PTPN22, PUM1, PUSL1, PYGO2, RAB13, RAB42, RABGGTB, RAD54L, RAP1A, RAVER2, RBBP4, RBM15, RBM8A, RBMXL1, RCAN3, RCC1, RCC2, REG4, RER1, RERE, RFX5, RHCE, RHOC, RIMKLA, RIMS3, RLF, RNF11, RNF115, RNF19B, RNF220, RNPC3, RPA2, RPAP2, RPF1, RPL11, RPL22, RPL5, RPRD2, RPS27, RPS6KA1, RPS8, RRAGC, RSBN1, RSRP1, RTCA, RUMY2, RUMY3, RUMY4, RUNX3, RWDD3, S100A1, S100A10, S100A11, S100A13, S100A16, S100A4, S100A6, S100A8, S100A9, S100PBP, S1PR1, SAMD13, SASS6, SCMH1, SCNM1, SCP2, SDF4, SDHB, SEC22B, SELENOF, SELENON, SEMA6C, SERBP1, SERINC2, SESN2, SETDB1, SETSIP, SF3A3, SF3B4, SFN, SFPQ, SH3BGRL3, SH3GLB1, SHC1, SHISAL2A, SIKE1, SKI, SLC16A1, SLC16A4, SLC22A15, SLC25A24, SLC25A33, SLC25A34, SLC27A3, SLC2A1, SLC2A5, SLC30A7, SLC35A3, SLC35D1, SLC35E2B, SLC39A1, SLC66A1, SLC71A1, SLC9A1, SMAP2, SMIM1, SMIM12, SNAPIN, SNIP1, SNRNP40, SNX27, SORT1, SPATA1, SPATA21, SPEN, SPSB1, SRGAP2B, SRGAP2C, SRM, SRRM1, SRSF10, SRSF11, SRSF4, SSBP3, SSU72, SSX2IP, ST3GAL3, ST6GALNAC3, ST7L, STIL, STK40, STMN1, STPG1, STRIP1, STX12, STXBP3, SVBP, SYDE2, SYF2, SYNC, SYTL1, SZRD1, SZT2, TAF12, TAF13, TARDBP, TARS2, TAS1R1, TAS1R3, TCEANC2, TDRKH, TEKT2, TENT5C, TESK2, TFAP2E, TGFBR3, THAP3, THEM4, THEMIS2, THRAP3, TIPE2, TM2D1, TMCO4, TMED5, TMEM167B, TMEM201, TMEM222, TMEM234, TMEM35B, TMEM39B, TMEM50A, TMEM52, TMEM53, TMEM54, TMEM59, TMEM69, TNFRSF14, TNFRSF18, TNFRSF1B, TNFRSF25, TNFRSF4, TNFRSF9, TOE1, TP73, TPM3, TPRG1L, TRAPPC3, TRIM33, TRIM62, TRIT1, TRMT13, TRNAU1AP, TSLIG1, TSPAN2, TTC34, TTC4, TTF2, TTLL7, TUFT1, TUT4, TXLNA, TXNDC12, TXNIP, TYW3, UBAP2L, UBE2J2, UBE2Q1, UBE4B, UBIAD1, UBR4, UBXN10, UBXN11, UQCRH, UQCRHL, UROD, USP1, USP24, USP33, USP48, UTP11, UTS2, VAMP3, VANGL1, VAV3, VCAM1, VPS13D, VPS45, VPS72, WARS2, WASF2, WDR3, WDR47, WDR77, WDTC1, WRAP73, XKR8, YARS1, YBX1, YIPF1, YRDC, YTHDF2, ZBTB17, ZBTB40, ZBTB48, ZBTB8A, ZC3H12A, ZCCHC17, ZDHHC18, ZFP69, ZFP69B, ZFYVE9, ZMPSTE24, ZMYM1, ZMYM4, ZMYM6, ZMYND12, ZNF326, ZNF362, ZNF436, ZNF593, ZNF644, ZNF684, ZNF687, ZNF691, ZNF697, ZNHIT6, ZRANB2, ZSCAN20, ZYG11A, ZYG11B
